Paper: PMC12402859
Source: Rummagene, which extracts columns of genes from supplementary tables. Genes are given as human symbols even where the study used another organism, and not in the table's order.

Column: Supplementary_Data2.xlsx-Sheet1-Unnamed_1
Genes (768): CD40 AIM2 PLEK MARCKSL1 FKBP4 LMNB1 CETN3 SLC18A2 DCAF12 HDC CD55 PKD2L2 FZD2 ABCB1 DUSP6 XRCC6 NEFL SPCS3 BTN2A2 CFHR3 CD8A C1QC MINPP1 GZMK KDM4C CLEC4C BIRC3 CD109 GUSB LSP1 DDX17 CD200 NKG7 HAPLN3 ADCY9 CEACAM3 AHCYL1 AMPD2 ULBP1 ERBB3 CNR2 TRAF1 BZW2 CD79B FST CD63 SIGLEC9 SIGLEC1 ITGA9 SIGLEC5 FGF18 CNPY4 FUT4 S100A4 SELP KLRG1 TRAT1 ANXA5 NR4A3 MICAL3 ATP10D UBA52 ADAM28 ISM2 CLEC4A RRAGD CLEC7A CRTC3 SIGLEC8 AXL CDA ANKRD22 S100A8 FYN IL2RB FFAR2 TYRO3 TMBIM6 HAL ATIC CSF2 ITGB1 CRTC2 LAMP2 IARS1 COL23A1 CCL4 ITK CD38 ATP6V1A IFI16 IGFBP5 HELLS CREB1 ITGA2B RAB1A CFLAR ELMOD3 ACADM CAMTA1 TREM2 STAC MMP25 CD59 MBP IFITM2 IL32 RETNLB UBASH3A BRIP1 DLEU7 GRB2 BTN3A2 TREML1 CFP CASP5 PHRF1 INPP5F DAB2 KRT80 GPR25 PKM NOS2 MPZL1 NPL CDK5R1 KRT86 NIBAN3 DAXX SCG2 S100A12 SELE NCR2 C1orf54 S100A9 BCL2 CLEC5A AHSA1 XPO6 RNF141 FCRL2 ARL1 FASLG PILRA EXO1 CCL21 GLS2 BIRC5 KIF11 IL34 AHCYL2 FBXO30 ADGRE3 SH2D6 CD86 C5AR2 CARD8 CD3E NFATC2IP KRT23 GIPR KIR2DS2 FCER1G DHFR MLST8 CRTAM FCRL3 CLEC1A HNMT KLRC1 IGF1 CA2 KIR3DL2 SOX5 FPR1 P2RX5 GPSM3 CXCR4 EVI5 MFAP3L RPS7 HK3 MMP15 KLF5 CD72 ALCAM NCOA4 BLK KIR2DS4 BACH2 CCL14 DUSP14 RARA DOC2B LTC4S MC5R RPL37A CD160 ITGB2 GRIN1 FES MAK DBNL CD53 CDK5 THUMPD2 MOCOS GSS MMD STAT5B EIF1 PIK3IP1 C2CD4A SELL LONRF3 SPP1 STAP1 GPRC5C EXOC6 FCN1 CCL3L3 KIR2DS5 RAE1 CSE1L NUCB2 CXCL1 HLA-DQA2 GZMA CCL1 FUT5 FOSB TNIP2 TACSTD2 CXCR6 KLRF1 CLEC17A CENPF FUCA1 LCORL NRP1 GSTA4 SIGLEC14 CD70 GM2A P2RY10 FURIN IGSF6 BST1 DAZAP2 EZH2 TNFAIP2 DPYD TRAF3IP2 PRSS23 KNTC1 IL10RB BTNL8 SIGLEC7 TRIB2 CREB5 TNFSF14 RALB DEPDC5 PRDX1 CDC7 LAMP3 PTGDR2 DAB1 GABARAP CLIC3 RUNX2 ATP6V1B2 IL26 MYL6B P2RY14 CFL1 IL17A IL1RN AQP3 TIGIT ADAM12 MS4A2 CCL3L1 MRC1 ENC1 CD48 HUNK CD300LB FABP5 ATP5MG CCR2 NOTCH3 B3GALNT1 KIR2DL3 STX4 SMCO4 GNAI1 TEX264 CYP27B1 HOXA1 CHST12 ICAM3 ARHGAP10 SLAMF9 YBX2 VNN1 ADAMTS12 PELO TNFRSF1A HRH1 FGF2 LTK HIVEP2 CSF3R AKR7A3 PROK2 TCL1A FN1 CTSS FADD CALD1 RCSD1 FCGR3B PDE4B CXCR2 EIF4A1 GFPT2 SIT1 PDCD1 NAA16 C2CD4B ASGR2 CD3D CLIC2 UQCRB COL5A3 IL17RC BST2 ENPP1 CD37 CD300E PORCN NDUFB9 NUF2 LIPA TMPRSS3 CASQ1 TREML4 HS2ST1 SLC15A3 CBX6 GREM2 CD84 NRP2 ALDH3A2 IL23A BASP1 CSF1R DDX55 GPR137B DRC2 CRYBB1 GPX1 SEC14L1 HLA-DQA1 SMAD4 CTSZ B3GALT2 SLC6A4 SAV1 L1CAM METRNL REPS1 MYC ACP5 SETD7 SERTAD2 CD36 F12 CD3G CD68 F11R GLUD1 DUSP2 LILRB5 NCR1 IL17C DARS1 FCER1A GATA3 VNN2 SYNM CSNK2A2 FRAT2 TREM1 EMP3 ENTPD5 CHST15 CSTA C1QB MNDA TIPIN TBX21 MMP12 IL3RA IFT80 INKA2 NME8 GATA2 SH3KBP1 ARHGAP15 PLAU PARVG HLA-DPA1 CD27 IL17RA STAT5A F13A1 RGS16 ITGA4 CD22 ASB2 ADGRE1 THBD DNAJC12 MS4A1 FGF7 FCRL6 TSLP CD1D DAPP1 CD302 CD300LF RRP12 GPR183 DLL4 ANK1 LRRC32 MS4A6A CD47 CDH3 RTKN2 CMA1 CEBPA UPP1 DAPK2 APOBEC3A DLC1 PTGER2 CDC25C MGAM C1orf162 FRMD4A CCL23 FOSL1 HDGFL2 PNPLA6 ABAT FZR1 ATM GMPR DOCK9 AQP9 BBS12 CTSD CCNA2 HTR2B CSF2RA CYLD UPK3A PDCD6 CD6 SIK1 GZMH FLT3LG CD52 FCRLA PHLDA1 IL4R RPS24 COL4A1 CHRM3 CSTB CASP3 CYP27A1 NOL11 DYRK2 CNPY3 FCGR3A TIMM13 HLA-E RETREG1 STEAP4 IL12A ZCRB1 LRP1 AMT GPR18 ADAMTS3 MAPK7 IL5RA CNR1 OSBPL1A RHOA B3GAT1 CCNB1 AHNAK CD96 TPK1 TAGAP TXNIP FPR2 CCL26 APOL3 USP9Y CMKLR1 HLA-DOB ZEB2 SFXN3 CTPS1 FCGR2C GDE1 CYTH1 DPP4 ABHD3 HS3ST1 CYBB PDCD1LG2 ABTB1 CD101 IVNS1ABP ST3GAL6 FOXP3 CD4 LGMN GZMM RYR1 MPL CCR5 ETS1 RAET1E SIRPG OGT CEACAM8 AKNA PNOC CR2 NTRK1 IDH3A ALDH1A2 PDGFRL AICDA TLR8 COX7A2L CDH2 MDH1 AIF1 CD209 ACTR3 CLEC9A ADA2 RAB27B KLHL7 NFKBIA CCR7 PSAP DYNLL1 GASK1B FCRL5 MICA CAPG PDPN FCRL4 KANK2 RNF128 VCAM1 CPA3 CD207 IRAG2 CD14 HSD11B1 CLCN5 LAMC1 CAPZA1 FCRL1 HDAC9 HSPA6 GPR27 TNFRSF11A IL21R PRC1 ITGB4 ABCA1 SRA1 SLC35B3 PSAT1 GLIPR1 TOX4 CPM C1GALT1C1 HAVCR1 ITGAM PTGIR PDIA4 SLC25A37 RPS9 GBP3 CD83 IKZF1 CSF1 KIR2DL2 COL4A4 HVCN1 DAPK1 KLHL21 PGGHG GATM IRF1 RUBCN PTRH2 CAVIN2 MSRB1 ACTN4 RNASE3 IL17RE ADRM1 TNFRSF17 WIPF1 CCL5 FCAR ALDH9A1 ACAP1 SIGLEC10 CCDC88A CLECL1 HSPB6 AKT3 ST8SIA4 ITGAL FCGR2B RBMS3 PTGS1 ATP5F1A ASGR1 FTL CLTB CREB3L4 RDX IL17F PQBP1 HLA-DMB C3AR1 BCL2L1 IL18BP CD33 IGF2 CTSG STAB1 KIR2DL1 GPT2 CYRIA HLA-DPB1 TRADD FABP1 KIR3DL1 CDC5L KIRREL3 ABCD1 C5orf15 FERMT3 PLA2G4A EMP1 ELMO2 ESCO2 LRRC42 FSTL1 ADAM8 ACTG1 CCNA1 TAL1 HSPA4 RNASE2 BMI1 EIF3M LCK SAMSN1 PDE6C SKAP1 CD19 CCT6B UBD WNT5B GNLY CTBS RAB38 RGS1 VIM ITIH2 SPIB LAIR2 MAN1B1 ENG CD180 LILRA5 SDCBP PSMC4 ILDR1 CCL13 TNFRSF10C CCL20 NCF1 CD69 FCGR1A ZAP70 SNURF METTL21A ATP5F1B SP100 LGALS1 EXOSC9 CXCR1 MICB DACH1 LDB3 CDHR1 SLA TNFRSF6B LST1 DGKH TLR9 CD151 ARHGAP25 CLEC10A FCGR2A GAB3 HEY1 MAGED1 GPR65 RNF125 TOGARAM2 ICAM2 CCL18 OFD1 SIGLEC6 TFEC BCL6 ZCCHC2 ALOX15 HIGD1A CDKN3 NCAM1 GNG7 LIME1 EGR3 SORL1 BCL11B SLC7A7 CCR9 CD2 SIRPA PTGS2 KIR2DS1 GEMIN6 CD7 MARCO CSRP2 PTGES2 TMED2
